Paper: PMC12819441 (part 9 of 9)
Gene lists read by software from the paper's tables and supplementary files (Rummagene). Names were converted to human gene symbols, whatever the organism studied; row order is not kept.

Column: 10238_2025_1985_MOESM1_ESM.xlsx-Table_S40-Unnamed_1
Genes (1996): A1BG, AACS, ABCB9, ABCC1, ABCC5, ABHD10, ABHD4, ABITRAM, ABO, ABR, ABT1, ACAD11, ACADVL, ACD, ACOT2, ACOT4, ACP2, ACSL5, ACSS1, ACTN3, ACTN4, ACTR1B, ACTR5, ACVR2A, ACYP2, ADAM11, ADAM12, ADAM15, ADAM9, ADAMTS17, ADAMTS3, ADCK1, ADCY3, ADD1, ADGRB1, ADGRG1, ADORA2A, ADORA2B, ADPGK, ADSL, AFAP1, AFF3, AFF4, AGAP3, AGER, AGPS, AGTPBP1, AIP, AK5, AKR1A1, AKR1C1, AKR1C2, AKT1, AKTIP, ALCAM, ALDH16A1, ALDH9A1, ALG8, ALKBH1, ALKBH3, ALKBH4, ALMS1, ALOX15, ALOX15B, AMOTL1, AMPD3, ANAPC1, ANAPC4, ANG, ANGEL2, ANKK1, ANKLE2, ANKRD12, ANKRD13A, ANKRD24, ANKRD34A, ANKRD34B, ANKRD44, ANKRD54, ANKS1A, ANKS6, ANO10, ANO5, ANP32B, ANTXRL, ANXA11, ANXA4, ANXA6, AP1B1, AP1S3, AP3B1, AP3M2, AP4S1, APEH, APH1B, API5, APIP, APOA2, APOLD1, AQP11, ARAP2, ARCN1, ARFGAP3, ARFGEF2, ARFRP1, ARG1, ARHGAP12, ARHGAP15, ARHGAP26, ARHGEF18, ARHGEF39, ARL16, ARL17A, ARL4D, ARL6IP4, ARL9, ARMH2, ARMH3, ARPC1B, ARPC2, ARPC3, ARRB2, ARRDC1, ARRDC5, ARV1, AS3MT, ASAH1, ASB16, ASB8, ASCC2, ASF1A, ASPH, ASPHD2, ATAD2B, ATAD3A, ATF1, ATF6B, ATG13, ATP13A4, ATP1B1, ATP1B3, ATP2A1, ATP5F1D, ATP5IF1, ATP5MC1, ATP6V0A2, ATP6V0B, ATP6V1E1, ATP6V1E2, ATP6V1G2, ATP8B2, ATP8B3, ATPAF2, ATRIP, ATXN2L, AUH, B3GALT6, B3GAT1, B3GNT7, B3GNT9, B4GALT5, BAG4, BAG5, BAG6, BAIAP3, BAK1, BATF3, BBOF1, BBS1, BBX, BCAR1, BCAS2, BCAS4, BCKDK, BCL2L13, BCL7A, BEAN1, BECN1, BEGAIN, BEND7, BEST1, BET1L, BFSP1, BICDL2, BICRA, BICRAL, BIRC2, BIRC3, BLK, BLM, BLMH, BLTP3A, BMAL1, BMPR2, BOLA2, BORCS7, BRK1, BROX, BTBD10, BTBD3, BTN2A2, BTN3A1, BTN3A2, C17orf107, C18orf54, C19orf47, C1QBP, C1QL3, C1QTNF4, C1orf50, C1orf74, C2CD2L, C2CD5, C3orf38, C4A, C5orf34, C6orf62, C7orf25, C8orf76, CAB39L, CABLES1, CACNA1H, CALCRL, CALHM2, CALML6, CALR, CAMKK2, CAMKMT, CAMLG, CAMTA2, CAND2, CAPN1, CAPN8, CAPS2, CARMIL3, CASP7, CATSPER2, CBFA2T3, CBLN3, CBX1, CCDC126, CCDC127, CCDC154, CCDC167, CCDC17, CCDC183, CCDC200, CCDC24, CCDC30, CCDC57, CCDC61, CCDC69, CCDC77, CCDC88B, CCDC92, CCHCR1, CCL3L3, CCL5, CCM2, CCNT2, CCS, CCT8, CCZ1B, CD14, CD164, CD1B, CD1E, CD247, CD44, CD8A, CDC14A, CDC25B, CDC26, CDC40, CDC42, CDC42EP3, CDC42SE2, CDC50A, CDCA4, CDCP1, CDIN1, CDIPT, CDK11B, CDK2AP1, CDKAL1, CDPF1, CDS2, CDYL2, CELA1, CELSR1, CENPC, CENPO, CENPQ, CENPW, CENPX, CEP170, CEP192, CEP295NL, CEP57, CEP78, CEP97, CFAP251, CFL1, CFL2, CGREF1, CHD3, CHD7, CHD8, CHFR, CHMP1A, CHMP3, CHP1, CHRNB1, CHRNB2, CHRNE, CHST1, CHST10, CHST2, CHST8, CIB1, CIMAP1B, CLCN7, CLDN5, CLEC18A, CLEC18C, CLHC1, CLIC3, CLIC4, CLINT1, CLIP2, CLIP3, CLN3, CLOCK, CLP1, CMSS1, CMTM3, CMTR2, CNOT3, CNOT9, CNP, CNTLN, COG4, COL10A1, COL8A1, COL9A2, COLEC12, COLGALT1, COLGALT2, COLQ, COMMD7, COMTD1, COQ4, COQ8A, CORIN, CORO6, COX11, COX7A2L, CPEB2, CPSF1, CPSF2, CPSF4, CRB2, CREB1, CREB3, CRIM1, CRIPT, CRYGS, CRYL1, CRYZ, CSDC2, CSE1L, CSF3R, CSK, CSNK1D, CSNK1G2, CST7, CTDNEP1, CTH, CTSH, CTSS, CTSW, CTSZ, CTU2, CUEDC1, CUL2, CUL7, CUL9, CUTA, CXCL8, CXXC5, CYBC1, CYP27A1, CYP3A5, CYP4F12, CYREN, CYTL1, DAAM1, DAG1, DAGLB, DARS1, DAXX, DBF4B, DBN1, DCAF13, DCAF16, DCAF4, DCAKD, DCPH1, DCPS, DCTN5, DCXR, DDAH2, DDI2, DDIAS, DDO, DDR1, DDRGK1, DDX19B, DDX55, DEDD2, DEGS2, DENND1A, DENND1B, DEPDC7, DESI1, DGKQ, DGKZ, DHDDS, DHFR, DHRS11, DHRS4L2, DHTKD1, DHX32, DHX34, DHX35, DHX36, DIDO1, DIO1, DIP2B, DIP2C, DIPK2A, DIRAS1, DIS3L, DLC1, DNA2, DNAH10, DNAI2, DNAJB6, DNAJC27, DNAJC4, DNAJC8, DNASE1, DNASE2, DOK6, DPAGT1, DPEP3, DPH3, DPH7, DPP3, DPPA4, DPYSL4, DRAXIN, DRC10, DRC12, DRG2, DST, DTX4, DUSP14, DUSP23, DVL3, DXO, DYM, DYNC1LI2, DYNC2LI1, DYNLL2, DYNLT2B, DZIP3, EAF1, EBPL, ECHDC1, ECI2, ECM1, EDEM3, EEA1, EEF1AKMT2, EEF1G, EEIG1, EFCAB12, EFCAB13, EGFL8, EGLN2, EHBP1L1, EHMT1, EIF3C, EIF4G3, EIF4H, EIF5A, EIF6, ELMO3, ELOA, ELOVL5, ELP2, ELP3, ELP5, EMID1, EMILIN1, EML3, ENDOV, ENTPD5, EPAS1, EPB41L5, EPM2A, EPS15L1, EPS8L1, EPS8L2, ERAL1, ERAP1, ERAP2, ERCC6L2, ERI1, ERN1, ERO1A, ERV3-1, ESPNL, ESYT2, ETFA, ETFDH, ETHE1, EVA1B, EVA1C, EVI5, EXD3, EXOC4, EXOSC6, EXOSC8, EXT1, EYA3, F11R, FAAH, FAAP24, FABP2, FADD, FADS1, FADS3, FAM114A2, FAM151B, FAM167A, FAM177B, FAM216A, FAM220A, FAM228A, FAM234B, FAM43A, FAM76B, FAM89B, FANCD2, FARP1, FARS2, FARSA, FARSB, FBL, FBN1, FBXL2, FBXO10, FBXO2, FBXO28, FBXO31, FBXO34, FBXO40, FBXO41, FBXO42, FBXO44, FCGR2B, FCHSD1, FCRL1, FCRL2, FERMT2, FEZ2, FFAR2, FFAR4, FGD4, FGFBP2, FGFR1, FGL2, FHIP1A, FHIP2B, FIBP, FIGNL1, FILIP1L, FIRRM, FKBP15, FKBP9, FKBPL, FKRP, FMO5, FMOD, FNBP1L, FNBP4, FNIP1, FNIP2, FNTA, FNTB, FOXN2, FRAT1, FSD1, FUCA1, FUZ, FXR2, FXYD3, FXYD7, G6PC3, GAB2, GABBR1, GAK, GALC, GALK1, GALNT10, GALNT4, GANAB, GATAD2A, GATC, GATD3, GBA2, GCDH, GCNT1, GDF15, GDPD3, GDPGP1, GEMIN4, GEMIN7, GET1, GFPT1, GGA1, GGA3, GGH, GGNBP2, GGT7, GGTA1, GIGYF1, GIPC3, GIT1, GIT2, GK5, GLB1L, GLI4, GLIPR1, GLO1, GLRX, GLRX2, GLYR1, GMCL1, GMEB2, GMPPB, GNA12, GNAI2, GNB5, GNGT2, GNPDA2, GOLGA3, GOLGA8B, GOLPH3L, GORAB, GOSR1, GOSR2, GOT2, GPD2, GPN2, GPN3, GPR19, GPR25, GPR65, GPR83, GPS2, GPX4, GRAMD1A, GRIK4, GRK4, GRPEL1, GSAP, GSDMD, GSDME, GSG1L, GSTM4, GSTP1, GTF2H1, GTF2H4, GTF2I, GTF2IRD2, GUF1, GYG1, GYPB, GYPE, H1-0, H1-6, H1-7, H2AZ2, H2BC11, H2BC12, H2BC5, H2BC9, H3C6, H4C8, H4C9, HAAO, HABP4, HAGHL, HARS1, HAUS8, HCLS1, HDHD2, HDHD3, HEBP1, HEG1, HELLS, HEMK1, HERC1, HHLA2, HIGD2A, HINFP, HIP1, HLA-A, HLA-B, HLA-DPA1, HLA-DQA1, HLA-DQA2, HLA-DQB1, HLA-DQB2, HLA-DRB1, HLA-DRB5, HLA-F, HLTF, HMBS, HMGCL, HMGN1, HMGN3, HMGN4, HNRNPA1, HNRNPF, HOOK1, HOOK2, HORMAD1, HOXA10, HOXA3, HOXA5, HOXA9, HOXB2, HOXB3, HOXB4, HP, HPCAL1, HPD, HPN, HPR, HPSE, HRH4, HSBP1L1, HSD17B1, HSD17B12, HSD17B4, HSD3B7, HSF2, HSP90B1, HSPA12B, HSPA4, HTT, HVCN1, HYAL3, ICAM1, ICOS, ID1, IDUA, IER3IP1, IFI27L1, IFITM1, IFITM2, IFNAR2, IFT122, IFT140, IFT27, IFT38, IFT46, IGSF6, IGSF8, IGSF9B, IK, IKZF1, IL11RA, IL12RB1, IL15, IL17RB, IL18RAP, IL20RB, IL27, ILRUN, IMP4, IMPA2, IMPG2, INAFM2, INCA1, INHBB, INO80C, INO80E, INPP4B, INPP5B, INTS10, INTS15, INTS5, INTS7, INTS8, INVS, IPO13, IPO8, IQCB1, IQCN, IRF2BPL, IRF6, ISCA1, ISCA2, ISCU, ISL2, ITGA6, ITGAD, ITGAV, ITGAX, ITGB1BP1, ITGB5, ITIH3, ITIH4, ITPKA, ITPR2, ITPR3, IVNS1ABP, IWS1, JADE1, JARID2, JHY, JMJD6, JMJD8, JMY, KANK1, KANSL1, KAT8, KBTBD11, KBTBD2, KCNB1, KCNG2, KCNJ15, KCNK6, KCNMB4, KCTD10, KDM4B, KDM5A, KHK, KIAA0408, KIAA1191, KIF19, KIF1C, KIF27, KIR3DL1, KL, KLC2, KLHL20, KLHL24, KLHL5, KMT5A, KNOP1, KPNA1, KRABD3, KRR1, KRT10, KTN1, KYAT3, L1TD1, L3MBTL2, LACTB2, LAMC1, LAMC3, LANCL1, LAX1, LBHD1, LCA5L, LCAT, LCNL1, LCP2, LDAF1, LGALS8, LGI2, LGSN, LIAT1, LILRB2, LIMA1, LIMD1, LIMD2, LIME1, LIMK1, LIN52, LIPC, LIPE, LIX1L, LMCD1, LMF2, LMTK1, LNP1, LNPEP, LNX2, LOXL2, LPP, LRATD2, LRFN2, LRP6, LRRC1, LRRC23, LRRC27, LRRC28, LRRC37A2, LRRC43, LRRC46, LRRC69, LRRC8B, LRRC8C, LRRFIP2, LRWD1, LSG1, LSM12, LSM14A, LSMEM1, LSP1, LSR, LST1, LTA, LTBP2, LTBP3, LUZP1, LY6G5B, LY75, LY86, LYNX1, LYPLA2, LYPLAL1, LYSMD1, LYZ, LZTFL1, MAB21L3, MAFF, MAG, MAML3, MAN2B1, MAN2C1, MANBA, MANEA, MAP2K5, MAP3K20, MAP3K3, MAP3K7CL, MAP4, MAPK3, MAPKAP1, MAPRE1, MAST2, MAST3, MAU2, MAX, MBD4, MC1R, MCC, MCCC1, MCM3AP, MCM6, MDFIC, MDGA1, MDM4, MEAF6, MECR, MED16, MED19, MED21, MED23, MED24, MED27, MEGF6, MEI1, MEIKIN, MELTF, MEN1, MERTK, MESD, METTL8, METTL9, MFGE8, MFN1, MFSD12, MGAT4B, MGAT5, MGMT, MIA2, MIB2, MICAL3, MICALL2, MIER1, MINDY3, MISP3, MKNK1, MKRN2, MLH1, MLLT10, MLST8, MLX, MMAB, MMEL1, MMP24OS, MMP25, MN1, MNT, MOB3C, MOG, MON1A, MON2, MORN3, MPHOSPH6, MPHOSPH9, MPI, MPND, MPPE1, MPV17L2, MRE11, MROH7, MRPL12, MRPL23, MRPL36, MRPL38, MRPL43, MRPL44, MRPS21, MRPS7, MRPS9, MRTFA, MRTO4, MS4A6A, MSANTD3, MSH3, MSH5, MSL2, MST1, MST1R, MTAP, MTERF4, MTFR1, MTHFR, MTIF2, MTIF3, MTMR3, MTMR7, MTOR, MUC20, MUS81, MUSTN1, MUTYH, MVK, MVP, MXD3, MYBPC3, MYH7B, MYL5, MYL6, MYO19, MYO1G, MYO9A, MYO9B, MYOF, MYPOP, MYSM1, NAA60, NAALAD2, NABP2, NADSYN1, NAPG, NARS2, NATD1, NAV1, NAXE, NBAS, NBL1, NBPF1, NBR1, NCAPG2, NCF1, NCLN, NCOA1, NCOR1, NDFIP1, NDN, NDUFA2, NDUFA6, NDUFAF1, NDUFB1, NDUFS2, NDUFV3, NEBL, NECAB2, NECAP2, NELFE, NENF, NFAT5, NFE2L1, NFIL3, NFX1, NFXL1, NHERF4, NIPA2, NKX3-1, NLRP1, NLRP6, NMB, NME4, NMRK1, NOAZFP, NOL9, NPC1, NPC2, NPEPPS, NPHP3, NPIPA1, NPIPA2, NPIPB2, NPIPB6, NPIPB7, NPLOC4, NPPA, NR1H3, NR6A1, NRDC, NRDE2, NRN1, NRROS, NSF, NSG2, NT5C2, NT5C3B, NT5DC1, NTAN1, NUCLEOLIN, NUDCD3, NUDT12, NUDT17, NUDT18, NUFIP2, NUMA1, NUP107, NUP210, NUP214, NUP88, NVL, NXNL2, NXPE3, OARD1, OAS3, OBI1, OCM, OGDH, OGFOD1, OGFOD2, OLA1, OLIG1, OMA1, OPN3, ORAI1, ORC3, OS9, OSBPL7, OSER1, OSTF1, OTUD3, OTULIN, OTX1, OXER1, OXLD1, OXNAD1, P2RX4, P2RY12, P2RY14, PABPC1L, PABPC4, PACS1, PACSIN2, PADI6, PAOX, PAPLN, PAPSS2, PAQR8, PARD6A, PARL, PARP1, PARP6, PASK, PBX2, PCED1A, PCGF3, PCGF5, PCID2, PCMTD1, PCNX1, PCYOX1L, PDCD11, PDE6B, PDE6D, PDE6G, PDE8B, PDF, PDIA3, PDIA6, PDK1, PDPR, PDSS1, PDXDC1, PDZK1IP1, PEAK1, PEG10, PELI3, PELO, PEX12, PEX14, PEX2, PFN2, PGAP6, PGM2L1, PHETA2, PHF11, PHF13, PHIP, PHLDA2, PHOSPHO2, PIAS1, PIAS2, PICALM, PICK1, PID1, PIEZO1, PIGL, PIGN, PIGP, PIK3C3, PIK3R3, PIP4K2A, PIP4K2C, PIP5K1C, PIP5KL1, PITHD1, PITPNC1, PJA2, PKIG, PLA2G15, PLA2G6, PLA2G7, PLAAT3, PLB1, PLCB1, PLCB3, PLD1, PLD2, PLEKHA6, PLEKHH2, PLGRKT, PLIN3, PLK1, PLPBP, PLPP6, PLXNA1, PMAIP1, PML, PMM1, PMS2, PNKD, PNKP, PNMA8A, PNMA8B, PNPO, POC1B, POC5, POFUT3, POFUT4, POLDIP2, POLH, POLI, POLR1B, POLR1D, POLR1E, POLR1F, POLR1H, POLR3G, POLRMT, POM121C, POMGNT1, POU6F1, PPIE, PPIF, PPM1F, PPP1CB, PPP1R14A, PPP1R21, PPP1R26, PPP1R37, PPP2R2D, PPP2R5C, PPP2R5D, PPP2R5E, PRDM4, PRDX2, PRDX5, PRELID1, PREP, PREPL, PRKCE, PRKCZ, PRKD2, PRMT1, PRMT6, PROCA1, PRPF4, PRPF6, PRRC1, PRRC2A, PRSS16, PRSS22, PRSS53, PRUNE2, PRXL2B, PSAP, PSEN1, PSEN2, PSMA2, PSMB1, PSMC6, PSMD13, PSMD5, PSMD9, PSME3IP1, PSTPIP1, PTCH1, PTDSS1, PTGDR, PTGDS, PTGFR, PTK2B, PTOV1, PTPN1, PTPN12, PTPRN, PTRHD1, PWP2, PYGB, QKI, QNG1, QSER1, R3HCC1L, RAB11FIP4, RAB15, RAB19, RAB1B, RAB23, RAB2A, RAB2B, RAB37, RAB38, RAB4A, RAB6A, RABEP1, RABGAP1L, RAC1, RACK1, RAD18, RAD51C, RAD52, RAD9B, RALGPS1, RAMAC, RAMP1, RANGAP1, RAP2A, RAPGEF2, RAPGEF6, RASAL1, RASGEF1B, RASSF1, RAVER1, RBAK, RBL1, RBL2, RBM23, RBM26, RBM28, RBM6, RCBTB1, RCC1L, RCHY1, RCN1, RCOR1, RCVRN, RDH13, REEP3, REEP5, RERE, REV1, RFT1, RFWD3, RFXANK, RGP1, RGPD8, RGS12, RGS18, RGS3, RHBDL1, RHCE, RHOF, RHOT1, RIC8A, RILPL1, RILPL2, RIN3, RIPOR2, RITA1, RMC1, RMDN1, RMDN2, RNASE4, RNASEH2A, RNF157, RNF175, RNF182, RNF19B, RNF2, RNF24, RNPS1, ROCK1, ROCK2, ROGDI, ROM1, RPAP1, RPE, RPF1, RPH3A, RPL13, RPL22L1, RPL27A, RPL7, RPP25L, RPRD2, RPS16, RPS18, RPS26, RPS27L, RPS6KC1, RPS6KL1, RRAS2, RRN3, RRP15, RSF1, RSPH3, RSRC1, RSRC2, RTCA, RTEL1, RTF1, RTL10, RTN1, RTN3, RTN4, RUFY4, RWDD2B, RYK, S100P, SACK1D, SACK1G, SAE1, SAMD3, SAMD9L, SAMM50, SAR1B, SARM1, SAT2, SAXO6, SAYSD1, SBF2, SCAMP1, SCAMP2, SCAPER, SCARB1, SCD5, SCFD1, SCIMP, SCN1B, SCN5A, SDC3, SDCCAG8, SDF4, SDHA, SDHAF4, SDK1, SDK2, SDSL, SEC11A, SECISBP2, SELENOI, SELENOM, SELENOO, SEMA4A, SEMA4D, SEMA6C, SENP5, SENP6, SENP7, SEPTIN12, SEPTIN4, SEPTIN9, SERGEF, SERINC5, SERPINA1, SERPINC1, SERPINF1, SERPING1, SETDB1, SF3B5, SFMBT1, SFRP1, SFSWAP, SFTPD, SGF29, SH2B1, SH3BP1, SH3BP2, SH3BP5L, SH3GLB2, SH3PXD2A, SH3YL1, SHARPIN, SHISA7, SHOX2, SHTN1, SIDT2, SIGLEC11, SIGLEC16, SIRT4, SKIC2, SKOR1, SLC12A4, SLC17A9, SLC20A2, SLC22A15, SLC22A4, SLC25A10, SLC25A11, SLC25A12, SLC25A16, SLC26A1, SLC26A6, SLC27A3, SLC28A3, SLC29A3, SLC2A8, SLC31A1, SLC35A4, SLC35C1, SLC35D4, SLC35E2B, SLC35F6, SLC35G5, SLC37A2, SLC38A10, SLC39A10, SLC39A11, SLC39A13, SLC39A6, SLC44A4, SLC45A4, SLC49A3, SLC4A9, SLC5A11, SLC66A2, SLC66A3, SLC68A1, SLC6A13, SLC6A16, SLC71A2, SLC75A1, SLC7A6, SLC8A1, SLC8B1, SLIRP, SLIT1, SLK, SMAP1, SMARCAL1, SMARCB1, SMARCD2, SMARCE1, SMG8, SMIM19, SMIM22, SNAI3, SNAPC5, SNRPC, SNRPF, SNUPN, SNW1, SNX19, SNX32, SNX33, SNX7, SORD, SP1, SP110, SP140, SPART, SPATA20, SPATA2L, SPATA33, SPDYC, SPDYE5, SPEF2, SPEN, SPHK1, SPMIP8, SPNS1, SPNS2, SPRED3, SPRYD4, SPSB2, SPTBN1, SQSTM1, SRD5A3, SRP19, SRP54, SRPK2, SRR, SSH2, SSR3, ST13, ST3GAL4, ST7L, ST8SIA1, STAMBP, STAU1, STIMATE, STK24, STK32C, STK33, STK4, STMN3, STMP1, STOML1, STPG1, STPG4, STRADA, STRIP1, STRN, STX17, STX1B, STX2, STX7, STXBP4, STXBP5, STYXL1, SUCLG1, SUCO, SULT1A1, SULT1A2, SUMO1, SUN1, SUOX, SUPT3H, SYMPK, SYNE1, SYNM, SYNRG, SYPL2, SZT2, TAC3, TACSTD2, TADA3, TAF2, TAF6, TAFA2, TAGLN2, TAMM41, TANK, TAPBP, TARS3, TBC1D12, TBC1D16, TBC1D17, TBC1D22A, TBC1D5, TBKBP1, TBX6, TBXA2R, TCF19, TCF20, TCF25, TCTN2, TDRD9, TDRP, TEAD3, TEF, TEN1, TERF1, TESK2, TET3, TEX10, TEX30, TFDP2, TFPI, THADA, THAP12, THAP3, THBS4, THOC5, TIMMDC1, TIMP2, TIPE3, TIPIN, TLR4, TM2D2, TM4SF19, TM6SF1, TM7SF3, TMC4, TMCO1, TMED1, TMED4, TMED6, TMEM120A, TMEM140, TMEM14B, TMEM14C, TMEM158, TMEM163, TMEM165, TMEM184B, TMEM248, TMEM258, TMEM39B, TMEM43, TMEM53, TMEM60, TMEM63B, TMEM69, TMEM79, TMEM86B, TMEM87B, TMEM91, TMEM97, TMIE, TMOD2, TMTC1, TMX2, TMX3, TNFAIP8, TNFRSF10A, TNFRSF18, TNFRSF4, TNFRSF6B, TNFSF12, TNFSF13, TNIP3, TNK1, TNNT1, TOMM34, TONSL, TOP2B, TOP3B, TOR1B, TP53I3, TPM2, TPP2, TPPP, TPSD1, TRAF3IP2, TRAK1, TRAP1, TRAPPC12, TRDMT1, TREX1, TRIB2, TRIM10, TRIM13, TRIM27, TRIM28, TRIM33, TRIM35, TRIM66, TRIM68, TRIP12, TRMT1L, TRMT61B, TRMU, TRNT1, TRPC4AP, TRPT1, TSHZ2, TSKS, TSPO, TSSK6, TTBK2, TTC12, TTC19, TTC21A, TTC3, TTC34, TTC38, TTC7B, TTC9, TTC9C, TTI2, TTLL4, TTYH2, TUBA1A, TUBB2A, TUBGCP6, TUFM, TXNDC15, TXNL4A, TXNRD2, TXNRD3, TYK2, TYMP, UBA52, UBA7, UBAP1, UBASH3B, UBE2E3, UBE2F, UBE2I, UBE2J1, UBE2L3, UBE2O, UBE2R2, UBE2Z, UBE3B, UBP1, UBQLN1, UBR7, UBXN2A, UBXN7, UFL1, UGT8, UMPS, UNC13D, UNC5B, UNC5CL, UNK, UPB1, UPF3A, UQCC1, UQCRC2, URM1, UROS, USB1, USP15, USP3, USP35, USP37, USP38, USP39, USP44, USP53, USP8, UTP23, UTP25, UTP4, UTRN, VAMP3, VARS2, VAT1, VAV2, VCL, VDAC2, VIL1, VIRMA, VIT, VKORC1, VMA12, VMA22, VPS13C, VPS26A, VPS26C, VPS29, VPS53, VPS9D1, VTA1, WAC, WAPL, WASHC3, WBP1L, WDPCP, WDR18, WDR24, WDR55, WDR6, WDR70, WDR81, WDR83OS, WDR91, WDSUB1, WHR1, WIPF2, WLS, WNT4, WRAP73, WRNIP1, WWP2, XKR8, XRCC3, XRCC6, XXYLT1, YEATS4, YIF1A, YIF1B, YJEFN3, YPEL3, YPEL4, YTHDC2, YWHAB, YWHAZ, YY1, ZBTB12, ZBTB22, ZBTB34, ZBTB4, ZBTB48, ZBTB7A, ZC3H15, ZCCHC17, ZCCHC4, ZDHHC14, ZDHHC18, ZDHHC19, ZDHHC2, ZDHHC4, ZDHHC5, ZDHHC6, ZFP57, ZFP62, ZFP69, ZFP82, ZFYVE1, ZKSCAN3, ZKSCAN4, ZKSCAN5, ZMIZ2, ZNF117, ZNF135, ZNF138, ZNF14, ZNF154, ZNF169, ZNF236, ZNF276, ZNF304, ZNF316, ZNF322, ZNF341, ZNF44, ZNF443, ZNF473, ZNF490, ZNF503, ZNF529, ZNF532, ZNF555, ZNF566, ZNF579, ZNF585B, ZNF592, ZNF600, ZNF608, ZNF664, ZNF668, ZNF680, ZNF696, ZNF7, ZNF765, ZNF778, ZNF780A, ZNF84, ZNF875, ZNF879, ZNFX1, ZNHIT3, ZNHIT6, ZNRF1, ZRANB3, ZSCAN18, ZSCAN26, ZSCAN29, ZSCAN9, ZXDC, ZZEF1

Column: 10238_2025_1985_MOESM1_ESM.xlsx-Table_S41-Table_S41_Genetic_loci_of_AFPL_in_brain_frontal_cortex_obtained_by_FUSION_test
Genes (297): A1BG, ACADVL, ACP2, ACSS1, ADCY3, ADORA2B, AIP, ALKBH3, ANKK1, AP3B1, ARFGEF2, ARFRP1, ARG1, ARIH2, ARL17A, ASB16, ATP2A1, ATP6V1E2, ATXN2L, B3GAT1, BAG5, BBS1, BCKDK, BLK, BLMH, BMAL1, BMP8A, BMPR2, BOLA1, BOLA2, C1QTNF4, C3orf38, CABLES1, CAMKK2, CAMKMT, CAMTA2, CCDC71, CCDC92, CCM2, CCS, CENPO, CENPW, CEP192, CEP97, CFAP251, CHMP3, CHRNB1, CHST10, CLEC18A, CLEC18C, CLN3, CLP1, COMTD1, CORO6, CREB3, CRIPT, CSDC2, CSE1L, CSNK1G2, CTSW, CXXC5, DAG1, DCAF16, DCAKD, DDX19B, DGKQ, DGKZ, DHRS11, DHX35, DNAJC27, DNAJC4, DNASE1, DPYSL4, DZIP3, ECM1, EDEM3, EEF1AKMT2, EEF1G, EEIG1, EIF3C, EIF6, EML3, ERAP1, EVI5, EXOSC6, FAM114A2, FAM167A, FARP1, FBN2, FEZ2, FIBP, FKRP, FNBP4, GALK1, GALNT4, GBA2, GDPD3, GFPT1, GGNBP2, GIT1, GLYR1, GMEB2, GNA12, GOLPH3L, GOSR1, GPR83, GTF2I, GTF2IRD2, GYG1, H1-0, HAAO, HINFP, HMBS, HMGN1, HOOK2, HORMAD1, HOXA10, HOXA9, HOXB4, HSD17B12, HSD3B7, HTT, IDUA, IFT38, IL12RB1, IL20RB, IL27, INCA1, INO80E, INTS5, INVS, IQCN, IRF2BPL, ITGAD, ITIH3, KANSL1, KAT8, KCNB1, KDM4B, KL, KLHL24, L3MBTL2, LAMB2, LBHD1, LIME1, LRFN2, LRRC37A2, LRRC43, LYSMD1, MAFF, MAP2K5, MAP3K3, MAP4, MAPK3, MAST2, MAST3, MCM6, MED23, MEI1, MELTF, MGMT, MMEL1, MON1A, MORN3, MPV17L2, MRE11, MRPL38, MRPS9, MST1R, MTIF3, MVP, MYBPC3, MYO19, NCF1, NCKIPSD, NCOA1, NDUFAF1, NFAT5, NFE2L1, NME4, NPC1, NPIPB6, NPIPB7, NUDCD3, NUDT18, PABPC1L, PABPC4, PARP6, PDE6D, PDPR, PDZK1IP1, PELI3, PHF13, PIK3C3, PITPNC1, PLA2G6, PLCB3, PMM1, POC1B, POC5, POM121C, PRDM4, PRDX5, PREPL, PRMT6, PRPF4, PRSS53, PRXL2B, PSMD9, PTRHD1, PYGB, RAD18, RAD9B, RALGPS1, RAMAC, RAP2A, RASSF1, RBM6, RCC1L, RERE, RGP1, RHOF, RMC1, RSRC2, RTF1, SDHA, SEMA4D, SERPINC1, SETDB1, SGF29, SH2B1, SHTN1, SIRT4, SKOR1, SLC25A12, SLC26A1, SLC26A6, SLC2A8, SLC35E2B, SLC39A13, SLC5A11, SLC66A3, SMARCD2, SNW1, SNX32, SPDYE5, SPNS1, SRR, SSH2, SSR3, ST13, STK24, STK33, STRADA, STX1B, SULT1A1, SULT1A2, TANK, TBX6, TEF, THBS3, TMED6, TMEM163, TMEM60, TMEM63B, TMOD2, TMX2, TNFAIP8, TNFSF12, TNFSF13, TOP2B, TRAP1, TRIP12, TRPT1, TTC19, TTLL4, TUFM, UBA7, UBASH3B, UBE2R2, UBXN7, UNC13D, VIL1, VKORC1, VPS29, WDR6, WIPF2, XRCC3, XRCC6, YPEL3, YWHAB, ZBTB7A, ZKSCAN5, ZNF664, ZNF668, ZNHIT3, ZZEF1

Column: 10238_2025_1985_MOESM1_ESM.xlsx-Table_S41-Unnamed_1
Genes (298): A1BG, ACADVL, ACP2, ACSS1, ADCY3, ADORA2B, AIP, ALKBH3, ANKK1, AP3B1, ARFGEF2, ARFRP1, ARG1, ARIH2, ARL17A, ASB16, ATP2A1, ATP6V1E2, ATXN2L, B3GAT1, BAG5, BBS1, BCKDK, BLK, BLMH, BMAL1, BMP8A, BMPR2, BOLA1, BOLA2, C1QTNF4, C3orf38, CABLES1, CAMKK2, CAMKMT, CAMTA2, CCDC71, CCDC92, CCM2, CCS, CENPO, CENPW, CEP192, CEP97, CFAP251, CHMP3, CHRNB1, CHST10, CLEC18A, CLEC18C, CLN3, CLP1, COMTD1, CORO6, CREB3, CRIPT, CSDC2, CSE1L, CSNK1G2, CTSW, CXXC5, DAG1, DCAF16, DCAKD, DDX19B, DGKQ, DGKZ, DHRS11, DHX35, DNAJC27, DNAJC4, DNASE1, DPYSL4, DZIP3, ECM1, EDEM3, EEF1AKMT2, EEF1G, EEIG1, EIF3C, EIF6, EML3, ERAP1, EVI5, EXOSC6, FAM114A2, FAM167A, FARP1, FBN2, FEZ2, FIBP, FKRP, FNBP4, GALK1, GALNT4, GBA2, GDPD3, GFPT1, GGNBP2, GIT1, GLYR1, GMEB2, GNA12, GOLPH3L, GOSR1, GPR83, GTF2I, GTF2IRD2, GYG1, H1-0, HAAO, HINFP, HMBS, HMGN1, HOOK2, HORMAD1, HOXA10, HOXA9, HOXB4, HSD17B12, HSD3B7, HTT, ID1, IDUA, IFT38, IL12RB1, IL20RB, IL27, INCA1, INO80E, INTS5, INVS, IQCN, IRF2BPL, ITGAD, ITIH3, KANSL1, KAT8, KCNB1, KDM4B, KL, KLHL24, L3MBTL2, LAMB2, LBHD1, LIME1, LRFN2, LRRC37A2, LRRC43, LYSMD1, MAFF, MAP2K5, MAP3K3, MAP4, MAPK3, MAST2, MAST3, MCM6, MED23, MEI1, MELTF, MGMT, MMEL1, MON1A, MORN3, MPV17L2, MRE11, MRPL38, MRPS9, MST1R, MTIF3, MVP, MYBPC3, MYO19, NCF1, NCKIPSD, NCOA1, NDUFAF1, NFAT5, NFE2L1, NME4, NPC1, NPIPB6, NPIPB7, NUDCD3, NUDT18, PABPC1L, PABPC4, PARP6, PDE6D, PDPR, PDZK1IP1, PELI3, PHF13, PIK3C3, PITPNC1, PLA2G6, PLCB3, PMM1, POC1B, POC5, POM121C, PRDM4, PRDX5, PREPL, PRMT6, PRPF4, PRSS53, PRXL2B, PSMD9, PTRHD1, PYGB, RAD18, RAD9B, RALGPS1, RAMAC, RAP2A, RASSF1, RBM6, RCC1L, RERE, RGP1, RHOF, RMC1, RSRC2, RTF1, SDHA, SEMA4D, SERPINC1, SETDB1, SGF29, SH2B1, SHTN1, SIRT4, SKOR1, SLC25A12, SLC26A1, SLC26A6, SLC2A8, SLC35E2B, SLC39A13, SLC5A11, SLC66A3, SMARCD2, SNW1, SNX32, SPDYE5, SPNS1, SRR, SSH2, SSR3, ST13, STK24, STK33, STRADA, STX1B, SULT1A1, SULT1A2, TANK, TBX6, TEF, THBS3, TMED6, TMEM163, TMEM60, TMEM63B, TMOD2, TMX2, TNFAIP8, TNFSF12, TNFSF13, TOP2B, TRAP1, TRIP12, TRPT1, TTC19, TTLL4, TUFM, UBA7, UBASH3B, UBE2R2, UBXN7, UNC13D, VIL1, VKORC1, VPS29, WDR6, WIPF2, XRCC3, XRCC6, YPEL3, YWHAB, ZBTB7A, ZKSCAN5, ZNF664, ZNF668, ZNHIT3, ZZEF1

Column: 10238_2025_1985_MOESM1_ESM.xlsx-Table_S42-Table_S42_Genetic_loci_of_AFPR_in_brain_frontal_cortex_obtained_by_FUSION_test
Genes (282): A1BG, ACADVL, ACP2, ADCY3, ADORA2B, ALKBH3, ANKK1, AP3B1, ARFGEF2, ARFRP1, ARG1, ARL17A, ASB16, ATP2A1, ATP6V1E2, ATXN2L, BAG5, BBS1, BCKDK, BLK, BLMH, BMAL1, BMP8A, BMPR2, BOLA1, BOLA2, C1QTNF4, C2CD2L, C3orf38, CABLES1, CAMKK2, CAMKMT, CAMTA2, CCDC92, CCS, CENPO, CENPW, CEP192, CFAP251, CHMP3, CHRNB1, CHST10, CLEC18A, CLEC18C, CLN3, CLP1, COMTD1, CORO6, CREB3, CRIM1, CRIPT, CSDC2, CSE1L, CTDNEP1, CTSW, CXXC5, DAG1, DCAF16, DCAKD, DDX19B, DGKZ, DHRS11, DHX35, DNAJC27, DNAJC4, DNASE1, DNASE2, DPP3, DZIP3, ECM1, EDEM3, EEF1AKMT2, EEF1G, EEIG1, EIF3C, EIF6, EML3, ERAP1, EVI5, EXOSC6, FAM114A2, FAM167A, FARP1, FBN2, FEZ2, FIBP, FKRP, FNBP4, GALK1, GALNT4, GBA2, GDPD3, GFPT1, GGNBP2, GIT1, GLYR1, GMEB2, GNA12, GOLPH3L, GOSR1, GPR83, GTF2IRD2, HAAO, HHLA2, HINFP, HMBS, HMGN1, HOOK2, HORMAD1, HOXA10, HOXA9, HOXB4, HSD17B12, HSD3B7, IFT38, IL12RB1, IL27, INCA1, INO80E, INTS5, INVS, IQCN, IRF2BPL, ITGAD, ITIH3, KANSL1, KAT8, KCNB1, KIF1C, KL, KLHL24, L3MBTL2, LBHD1, LIME1, LRFN2, LRRC37A2, LRRC43, MAFF, MAP2K5, MAP3K3, MAP4, MAPK3, MAST2, MAST3, MCM6, MED23, MEI1, MELTF, MGMT, MON1A, MORN3, MPV17L2, MRE11, MRPL38, MRPS21, MRPS9, MST1R, MTIF3, MVP, MYBPC3, MYO19, NCOA1, NDUFAF1, NFAT5, NFE2L1, NPC1, NPIPB6, NPIPB7, NUDT18, PABPC4, PDE6D, PDPR, PELI3, PHF13, PIK3C3, PITPNC1, PLA2G6, PLCB3, PMM1, POC1B, POC5, POM121C, PRDM4, PRDX5, PREPL, PRMT6, PRPF4, PRSS53, PSMD9, PTRHD1, PYGB, RAD18, RAD9B, RALGPS1, RAMAC, RAP2A, RASSF1, RBM6, RCC1L, REEP5, RERE, RGP1, RHOF, RMC1, RPS6KC1, RSRC2, RTF1, SDHA, SEMA4D, SERPINC1, SETDB1, SFSWAP, SGF29, SH2B1, SHTN1, SIRT4, SKOR1, SLC25A12, SLC26A1, SLC26A6, SLC2A8, SLC35E2B, SLC39A13, SLC5A11, SLC66A3, SMARCD2, SNW1, SNX32, SPDYE5, SPNS1, SRR, SSH2, SSR3, STK24, STK33, STRADA, STX1B, SULT1A1, SULT1A2, TANK, TBX6, TEF, TFDP2, THBS3, TMED6, TMEM163, TMEM248, TMEM60, TMOD2, TMX2, TNFAIP8, TNFSF12, TOP2B, TPM2, TRAP1, TRIM35, TRIP12, TRPT1, TTC19, TTLL4, TUFM, UBA7, UBAP1, UBASH3B, UBE2Z, UBXN7, UNC13D, VIL1, VKORC1, VPS29, WDR6, WIPF2, XRCC3, XRCC6, YPEL3, ZBTB7A, ZKSCAN5, ZNF276, ZNF664, ZNF668, ZNHIT3, ZZEF1

Column: 10238_2025_1985_MOESM1_ESM.xlsx-Table_S42-Unnamed_1
Genes (283): A1BG, ACADVL, ACP2, ADCY3, ADORA2B, ALKBH3, ANKK1, AP3B1, ARFGEF2, ARFRP1, ARG1, ARL17A, ASB16, ATP2A1, ATP6V1E2, ATXN2L, BAG5, BBS1, BCKDK, BLK, BLMH, BMAL1, BMP8A, BMPR2, BOLA1, BOLA2, C1QTNF4, C2CD2L, C3orf38, CABLES1, CAMKK2, CAMKMT, CAMTA2, CCDC92, CCS, CENPO, CENPW, CEP192, CFAP251, CHMP3, CHRNB1, CHST10, CLEC18A, CLEC18C, CLN3, CLP1, COMTD1, CORO6, CREB3, CRIM1, CRIPT, CSDC2, CSE1L, CTDNEP1, CTSW, CXXC5, DAG1, DCAF16, DCAKD, DDX19B, DGKZ, DHRS11, DHX35, DNAJC27, DNAJC4, DNASE1, DNASE2, DPP3, DZIP3, ECM1, EDEM3, EEF1AKMT2, EEF1G, EEIG1, EIF3C, EIF6, EML3, ERAP1, EVI5, EXOSC6, FAM114A2, FAM167A, FARP1, FBN2, FEZ2, FIBP, FKRP, FNBP4, GALK1, GALNT4, GBA2, GDPD3, GFPT1, GGNBP2, GIT1, GLYR1, GMEB2, GNA12, GOLPH3L, GOSR1, GPR83, GTF2IRD2, HAAO, HHLA2, HINFP, HMBS, HMGN1, HOOK2, HORMAD1, HOXA10, HOXA9, HOXB4, HSD17B12, HSD3B7, ID1, IFT38, IL12RB1, IL27, INCA1, INO80E, INTS5, INVS, IQCN, IRF2BPL, ITGAD, ITIH3, KANSL1, KAT8, KCNB1, KIF1C, KL, KLHL24, L3MBTL2, LBHD1, LIME1, LRFN2, LRRC37A2, LRRC43, MAFF, MAP2K5, MAP3K3, MAP4, MAPK3, MAST2, MAST3, MCM6, MED23, MEI1, MELTF, MGMT, MON1A, MORN3, MPV17L2, MRE11, MRPL38, MRPS21, MRPS9, MST1R, MTIF3, MVP, MYBPC3, MYO19, NCOA1, NDUFAF1, NFAT5, NFE2L1, NPC1, NPIPB6, NPIPB7, NUDT18, PABPC4, PDE6D, PDPR, PELI3, PHF13, PIK3C3, PITPNC1, PLA2G6, PLCB3, PMM1, POC1B, POC5, POM121C, PRDM4, PRDX5, PREPL, PRMT6, PRPF4, PRSS53, PSMD9, PTRHD1, PYGB, RAD18, RAD9B, RALGPS1, RAMAC, RAP2A, RASSF1, RBM6, RCC1L, REEP5, RERE, RGP1, RHOF, RMC1, RPS6KC1, RSRC2, RTF1, SDHA, SEMA4D, SERPINC1, SETDB1, SFSWAP, SGF29, SH2B1, SHTN1, SIRT4, SKOR1, SLC25A12, SLC26A1, SLC26A6, SLC2A8, SLC35E2B, SLC39A13, SLC5A11, SLC66A3, SMARCD2, SNW1, SNX32, SPDYE5, SPNS1, SRR, SSH2, SSR3, STK24, STK33, STRADA, STX1B, SULT1A1, SULT1A2, TANK, TBX6, TEF, TFDP2, THBS3, TMED6, TMEM163, TMEM248, TMEM60, TMOD2, TMX2, TNFAIP8, TNFSF12, TOP2B, TPM2, TRAP1, TRIM35, TRIP12, TRPT1, TTC19, TTLL4, TUFM, UBA7, UBAP1, UBASH3B, UBE2Z, UBXN7, UNC13D, VIL1, VKORC1, VPS29, WDR6, WIPF2, XRCC3, XRCC6, YPEL3, ZBTB7A, ZKSCAN5, ZNF276, ZNF664, ZNF668, ZNHIT3, ZZEF1
